Paper: PMC6984804
Gene lists read by software from the paper's tables and supplementary files (Rummagene). Names were converted to human gene symbols, whatever the organism studied; row order is not kept.

Column: ijmm-45-02-0279.nxml--Target
Caption: ADCs or CAR-Ts targeting RTKs (Table II) and other trans-membrane or GPI-anchored proteins (**Table III**)  ADCs and CAR-Ts targeting transmembrane or GPI-anchored proteins other than DLL3, NOTCH3 and RTKsBCMACD19CD22CD30CD33CD56CD79BCD142CD205CEACAM5CLDN18FOLR1GFRA1GPNMBLGR5LRRC15LYPD3MSLNNECTIN4SLC34A2SLC39A6TROP2
Genes (21): NECTIN4 GPNMB LYPD3 LRRC15 TNFRSF17 CEACAM5 CLDN18 CD33 MSLN SLC39A6 TNFRSF8 CD19 NCAM1 FOLR1 TACSTD2 F3 SLC34A2 GFRA1 CD22 CD79B LGR5
